Paper: PMC9550727
Gene lists read by software from the paper's tables and supplementary files (Rummagene). Names were converted to human gene symbols, whatever the organism studied; row order is not kept.

Column: 10549_2022_Article_6717.nxml--Unnamed_0
Caption: small number of positive samples made it difficult to compare the approaches used (Table **3**)  Prevalence of gene expression levels beyond the calculated threshold in paired BC blood samples (n = 24) enriched by standard (PX6.5) and combined approach using an upfront DG centrifugation and a different type of microfluidic cassette (DG10)PosOverallEpCAMCK19CK19-FRETSCGB2A2MAL2EMP2PPICHJURPSCL6A8CCNE2
Genes (7): CCNE2, EMP2, HJURP, KRT19, MAL2, PPIC, SCGB2A2
